Source: Rummagene, which extracts columns of genes from supplementary tables. Genes are given as human symbols even where the study used another organism, and not in the table's order.

Genes (96): CEP290, SLC17A8, CAPS2, WASHC3, NEDD1, NT5DC3, PMCH, GLIPR1, PHLDA1, SLC5A8, NUDT4, AMDHD1, NR1H4, NTS, NDUFA12, ANO4, MYF5, SPIC, NAP1L1, TMTC3, MRPL42, PTPRR, DUSP6, RAB21, CRADD, VEZT, FAABTP, MYF6, LGR5, PPFIA2, LTA4H, NAV3, TMCC3, TMTC2, SCYL2, RASSF9, ACTR6, EPYC, DRAM1, PAWR, TRHDE, BBS10, NR2C1, HCFC2, APAF1, SNRPF, DCN, GALNT4, IGF1, TPH2, TSPAN8, SOCS2, UTP20, ARL1, CSRP2, NUP37, SLC41A2, NFYB, E2F7, CHST1, LUM, CCDC59, TMPO, PPP1R12A, LIN7A, SLC25A3, KERA, TDG, METAP2, SLC6A15, KITLG, BTG1, ALDH1L2, UBE2N, ALX1, HAL, FGD6, ASCL1, ELK3, EEA1, KCNC2, CDK17, ATP2B1, SYT1, EID3, PTPRQ, SYCP3, KRR1, MYBPC1, MGAT4C, PAH, USP44, ZDHHC17, HSP90B1, CEP83, CHPT1
Column: pone.0019891.s001.docx-0-Table_S1_Mcs6_Human_Ortholog_Gene_Expression_Compared_Between_Non-Diseased_Breast_Tissue_and_Ductal_Breast_Carcinoma_Using_Publicly_Available_Databases
Caption: can be found in References S1 (S1-S7). Results from this search are presented in **Table S1**  Results of a query using Oncomine to identify human Mcs6 orthologous transcripts that have been shown to be differentially expressed between non-diseased and ductal carcinoma breast tissues.(DOCX)  Click here for additional data file

Paper: PMC3097214
